Paper: PMC7532577 (part 3 of 4)
Gene lists read by software from the paper's tables and supplementary files (Rummagene). Names were converted to human gene symbols, whatever the organism studied; row order is not kept.

Column: 12974_2020_1953_MOESM6_ESM.xlsx-Cluster_4_BiNGO-Unnamed_30
Genes (91): CD7, MBNL3, SIGIRR, IRF4, JAK3, RUNX3, VCAM1, CD74, CCR4, TGM2, GPR55, IL10, CD40LG, TNNT3, MYL11, NFATC2, LAX1, ADORA2A, TRAFD1, PTPRC, ALDOA, MYOG, FOXP3, PIM1, IL1B, TNNC1, TRDN, ERMAP, ACTC1, RALGDS, PITX2, TLR9, IL2, AVPR2, PTK2B, DOK1, PGM1, HNF1A, TAP2, NFKB1, CD69, IDO1, PKIB, GIPR, SH3BP1, UNC5A, MYF5, BLK, GZMA, PRKCB, LCK, MS4A1, CMPK2, TP63, CISH, ARX, F7, CD28, IL15, CCR3, C1QC, NFKBIA, IFNG, IL12B, CCDC88C, LTA, FGG, MYH15, RBFOX1, SOD2, IL1A, TNFRSF4, ST8SIA1, ZAP70, CHRNA1, FGF23, CHRNB1, UNC13D, MYH7, MYOD1, MUSK, PSME2, TBC1D8, RFX5, CCR7, TRIM21, IL4R, CD8A, SLC34A2, IRF8, KLHL41

Column: 12974_2020_1953_MOESM6_ESM.xlsx-Cluster_4_BiNGO-Unnamed_31
Genes (92): ACAP1, POPDC1, GFRA3, TNNT3, PTPN6, SRGN, CHRNB1, HRC, PTPRC, ALDOA, GPR55, CCR3, MUSK, POU2F2, SLC8A3, SOD2, CXCL10, INSL3, MYH7, TRDN, GBP7, ZAP70, SRCIN1, RHOH, MYF6, MS4A1, MAFA, LAG3, DAPK2, CFB, NFAM1, UNC13D, ZBP1, TLR7, IL1B, CD7, CHRNA1, IL1A, CISH, CMPK2, PSEN2, OSCAR, STK17B, TLR9, XCL1, IRF4, RRAD, TBC1D10C, CD28, RUNX3, NR4A3, EN2, IDO1, ACSL6, CD38, IL10, CD40LG, MYL3, TAP2, TAP1, PGM1, NFKBIA, MYH15, MAP4K1, CSF2RB, ADORA2A, NMUR1, IL2, LCN2, TNFRSF4, CCR5, AGL, IL4R, PSMB9, TGM2, IFNG, SKAP1, NFKB2, ARHGEF3, FOXP3, IRF1, IL15, LCK, TRIM21, NR5A1, CD5, PRKCB, IRX3, MCOLN2, HNF1A, UNC5A, FCHO1

Column: 12974_2020_1953_MOESM6_ESM.xlsx-Cluster_4_BiNGO-Unnamed_32
Genes (89): SLC1A3, LAX1, TLR9, ACTA1, ACSL6, EOMES, GPR55, MAFA, SRCIN1, CISH, LAG3, POU2F2, PKIB, SPMAP2L, ANKRD23, AVPR2, B2M, IDO1, NFKBIA, PHKG1, PTPRC, ZAP70, JAK3, EVL, CRTAM, NR5A1, XCL1, CCL17, FGG, NFAM1, IRF6, ARX, TGM2, IRF1, RHOH, STX1B, CKLF, LCN2, CASQ1, CD6, RRAD, GATA3, MS4A1, OBSCN, ALDOA, TBC1D8, CD28, ADORA2A, POPDC1, ID2, CD5, IL15, LCK, CD40LG, ACTC1, PITX2, CCR4, IL1B, CD27, IL1A, CHRNB1, CAV3, BST2, FAS, CD7, MAP4K1, UNC13D, CD8B, SLC8A3, CD8A, GIPR, LTA, CFB, GZMA, GPRIN3, PRKCB, IFNG, MUSK, NFKB2, CD226, TNNC1, UNC5A, LAT, TLR7, IL17A, XCR1, TRIM21, HNF1A, MYH15

Column: 12974_2020_1953_MOESM6_ESM.xlsx-Cluster_4_BiNGO-Unnamed_33
Genes (83): RUNX3, SIGIRR, PRKCB, LY6E, SRCIN1, CXCL10, CAV3, MYF5, CFB, CD27, CCDC88C, POU2F2, MUSK, NMUR1, TRDN, LCK, HRC, IL4R, IDO1, LTA, IL2, NLRP3, MISP, ACTC1, AVPR2, LAG3, TNFRSF4, RGS9, ALDOA, GIPR, CD8A, TLR9, MYOD1, TPM2, CCL11, IRF1, XCL1, IL2RA, CD6, CCL5, FOXP3, ZAP70, NFKBIA, PSEN2, ADORA2A, GZMB, CCR3, IFNG, XCR1, TAPBP, F7, IL1B, MYL3, PTGES, PTPN6, PTPRC, TP63, HNF1A, IL15, C1QC, KBTBD11, DOK1, TAP2, FAS, CD40LG, MYH7, B2M, TLR7, SH2D1A, CD5, RHOH, ACSL6, PSME2, TREML2, CORO1A, CD74, LCP1, CRTAM, UNC13D, OBSCN, GATA3, IL1A, SLC34A2

Column: 12974_2020_1953_MOESM6_ESM.xlsx-Cluster_4_BiNGO-Unnamed_34
Genes (88): SRCIN1, VCAM1, RASA4, LAX1, CKLF, TAP2, CCR5, TLR7, IL15, CALHM6, CCL11, CD8A, TLR9, XCL1, NR5A1, PTGES, FOXP3, PTPN6, PTPRC, MYH15, ADORA2A, DAPK2, NR4A3, NFKB1, CD6, ZAP70, CORO1A, USP44, TRIM21, TAP1, IFNG, STK4, LTA, HCLS1, IRF1, CD40LG, FGG, GIPR, BAIAP3, MUSK, ARHGAP15, SIGIRR, CHRNB1, IRF8, MYH7, PRKCB, POPDC1, KCNJ11, KNG1, EN2, TIFA, TNNT1, NEU2, ACTA1, CFB, TNFSF14, TP63, APOL3, CD226, LY6E, FGF13, CD28, NFKBIA, IL2RA, RUNX3, LBX1, F7, MYF5, IL1B, PSMB8, SCN4B, IL1A, FAS, SLCO1A2, PSEN2, CCR3, GATA3, BST2, MYOD1, MCEMP1, BIN1, CD8B, LCK, SH2D1A, HNF1A, SOD2, IDO1, IRX3

Column: 12974_2020_1953_MOESM6_ESM.xlsx-Cluster_4_BiNGO-Unnamed_35
Genes (70): CAMK2A, IRF4, XCL1, IL1B, FGR, BLK, UNC5A, LCP1, DAPK2, LCK, IL2RA, CD226, TAP2, XCR1, CCL22, ID2, IRF8, NFKB1, CCL20, MYH7, SLC11A1, SKAP1, CD40LG, UNC13D, BIN1, TRPM2, GPR157, TGM2, SLC34A2, IFNG, IL2RB, ZAP70, PRKCB, TBC1D8, FAS, C3, NOS2, MYL3, LAX1, CD8A, RHOH, STX1B, IDO1, IL1A, TIGIT, CXCL10, MS4A1, CMPK2, MYL11, PSME2, RGS9, ADORA2A, BSPRY, CD8B, CORO1A, GZMM, CFB, TLR9, CD7, ACSL6, RASGRP1, TP63, MYOD1, NFAM1, CD5, CCL4, F7, IL2, GATA3, NR5A1

Column: 12974_2020_1953_MOESM6_ESM.xlsx-Cluster_4_BiNGO-Unnamed_36
Genes (77): EEF1A2, CD74, CCDC88C, IL2RB, AOC1, TAP2, ID2, CD5, HCLS1, TRPM2, HNF1A, IL2, IRF4, GPR55, UNC13D, SOCS1, CD7, CD28, LCN2, NEU2, ALDOA, BIN1, COLQ, REG3G, TNNT3, RASGRP1, DAPK2, CFB, IDO1, SIGIRR, FOXP3, C2, ZAP70, SLC4A11, MUSK, MYL4, E2F2, POPDC1, MAB21L3, CD8A, PSME2, XCR1, ATP1B4, TMEM233, HRC, KNG1, CHRNA1, LCK, CEBPB, TLR9, ACSL6, SKAP1, ACTC1, PTPRC, MYL3, TRDN, IRF1, PSEN2, AVPR2, IL2RA, IFNG, ARHGEF3, CORO1A, IRF8, LCP1, IL1A, PTGES, NOD1, CAV3, IL1B, SATB1, ZBP1, RHOH, CMPK2, TAP1, SOD2, NR5A1

Column: 12974_2020_1953_MOESM6_ESM.xlsx-Cluster_4_BiNGO-Unnamed_37
Genes (78): AVPR2, CCL11, ACSL6, SASH3, UBD, ARHGEF3, CD27, ADORA2A, RHOH, NOD1, ACAP1, SLC1A3, F7, CSF2RB, MEFV, DOK7, LAX1, IRF1, LTA, KCNJ11, MYOD1, CD28, PTPRC, SKAP1, TRPM2, KLRK1, KNG1, IL2RA, ANK1, CFB, TP63, VCAM1, GIPR, PTPN6, HRC, LY6E, TAP1, SRCIN1, MYL3, FOXP3, PSEN2, TNNT3, STK17B, CD40LG, TRAFD1, PSMB9, CCDC88C, SOD2, OBSCN, LCK, TLR7, C3, HNF1A, LCP1, CCL2, NFKBIA, CD226, SOCS1, IL1B, IDO1, ACTA1, FGG, CCL22, CXCL10, EOMES, IRF4, UNC5A, IFNG, PTGES, NMUR1, SIGIRR, CD7, ARX, PRKCB, TLR9, CCL20, NR5A1, XCL1

Column: 12974_2020_1953_MOESM6_ESM.xlsx-Cluster_4_BiNGO-Unnamed_38
Genes (80): GIPR, SIDT1, LAG3, KNG1, PTPRC, PSEN2, TBXA2R, PLCG2, IL17A, WAS, OBSCN, SLC11A1, AMPD1, PSME2, IL2RA, ANK1, ID2, IL1B, LEF1, IRF1, IRF8, NR5A1, CCDC88C, GATA3, RHOH, NFKBIA, RRAD, ARHGEF3, STX1B, CASQ1, TLR9, ACTC1, F10, IL1A, ZAP70, LAX1, ST8SIA1, FAS, SCIN, MUSK, TRPM2, CD226, ADORA2A, IFNG, MS4A1, HCLS1, NOD1, IL2, ZBP1, SOCS1, LCK, SH2D2A, NOD2, MYOD1, NLRC3, TRAFD1, LTA, CD28, CCL1, CD27, SATB1, CD2, MYF6, BLK, UNC13D, GFRA3, UBD, LTB, F7, LY6E, SOD2, RUNX3, NR4A3, IDO1, CD8A, TLR7, FOXP3, DAPK2, ALDOA, TNNT3

Column: 12974_2020_1953_MOESM6_ESM.xlsx-Cluster_4_BiNGO-Unnamed_39
Genes (76): RRAD, CORO1A, NOD2, ZAP70, SLC1A3, TBXA2R, IL15, IDO2, SKAP1, LTA, CMPK2, UNC13D, SIGIRR, LCP1, NR4A3, MYF5, SOCS1, CD226, CISH, SPMAP2L, FAS, GIPR, PRKCB, MYH7, MS4A1, SLC4A11, CXCL10, PTGES, RUNX3, POU2AF1, HNF1A, WDFY4, IFNG, PLCG2, STK17B, EVL, TAP2, PSEN2, CD40LG, TLR9, IRF1, PSME2, C2, CD8A, CKM, ACSL6, WNT4, FOXP3, FSD2, LBX1, FGFR4, CHRNA1, IZUMO1R, REG3G, CXCR5, LAX1, MYOD1, IL1A, CSF2RB, EOMES, ADORA2A, BIN1, LCK, TRDN, UBD, CFB, BLK, IRF4, HCLS1, GATA3, IL1B, CASQ1, PTPN6, IDO1, TLR7, PTPRC

Column: 12974_2020_1953_MOESM6_ESM.xlsx-Cluster_4_BiNGO-Unnamed_40
Genes (83): C3, SKAP1, RTN2, PSME2, GIPR, ANK1, DAPK2, LAG3, TNFSF14, ACAP1, IRF4, ADORA2A, F7, CD8A, AVPR2, CD226, CPT1B, NOD1, ARHGAP15, MEFV, MYOD1, MYF6, CCDC88B, CD40LG, IRF8, AIF1, WNT4, STK17B, MUSK, NKX2-2, OBSCN, TLR7, PLCG2, NFKBIA, PTPRC, PTPN6, IRF1, NABP1, IL1B, FCGR1A, NLRP3, IL2RA, CCL20, SATB1, GPR160, LCP1, LY6E, SIGIRR, IDO1, TLR9, CNR2, NOD2, GATA3, CHRNA1, TAP1, XCL1, SASH3, SRCIN1, CORO1A, PSEN2, SOD2, NR4A3, NLRC3, MS4A1, MYL3, BIRC3, IL1A, HNF1A, NUAK2, ARX, LAX1, ALDOA, CD28, FGF23, SLC8A3, ID2, IFNG, MYH7, KNG1, CD5, FAS, CEBPB, DNASE1L3

Column: 12974_2020_1953_MOESM6_ESM.xlsx-Cluster_4_BiNGO-Unnamed_41
Genes (74): SAMHD1, CORO1A, BLK, IL2, RASA4, CD40LG, SASH3, BIRC3, LEF1, TNNT3, SH2D2A, RHOF, LCP1, IDO1, NFKBIA, CD28, ARX, OBSCN, IL10RA, PSMB10, CFB, CCL11, GATA3, ADORA2A, ARHGEF3, SLC11A1, IRF4, FGF23, LCK, SH2D1A, ALDOA, C2, CCL7, CCL5, PRKCB, IFNG, TLR7, IRF8, F7, KLRK1, IL1B, NOD2, CISH, CD8A, VASP, TFEC, PTGES, PPP1R3C, IRF1, LY6E, WNT4, CNKSR1, XCR1, ACAP1, TLR9, SCIN, MYF5, LTA, PTPRC, CD27, PSEN2, ID2, SLC4A11, ANK1, KNG1, MS4A1, HCLS1, MYOD1, IL1A, STK17B, CD226, LAX1, TNFRSF14, UNC13D

Column: 12974_2020_1953_MOESM6_ESM.xlsx-Cluster_4_BiNGO-Unnamed_42
Genes (74): LTB, CD27, GIPR, UBD, RUNX3, IFNG, SRPK3, PTPN6, CORO1A, SIGIRR, PSEN2, KCNJ5, CHRNA1, IRF4, F7, PSME2, SLC1A3, WAS, ALDOA, ADORA2A, PTGER4, CAV3, MYL3, NFKBIA, ICOS, IL1B, MS4A1, BLK, IL1A, POU2F2, TNNI2, DOK1, IL2RA, TRPM2, TPM2, HNF1A, CCL5, TRDN, TLR7, PDCD1LG2, PAK1, C3, MYOD1, MUSK, HACD1, SH2D2A, CXCL10, C2, STAT4, GATA3, WNT4, XCR1, TLR9, SKAP1, ARHGEF3, VASP, CD7, BIN1, MNDA, LTA, XCL1, CNKSR1, CD8A, RFX5, TXK, ACSL6, CEBPB, MXD1, UBA7, ZAP70, MYH7, HCLS1, IDO1, IRF8

Column: 12974_2020_1953_MOESM6_ESM.xlsx-Cluster_4_BiNGO-Unnamed_43
Genes (73): NOD1, ACSL6, IL17A, SLC8A3, TLR9, IFNG, TNNT3, PTGES, HCLS1, IRF6, SOD2, PARP9, PTPN6, AGL, PSME2, ARHGEF3, SASH3, ACAP1, FAS, LCK, ST8SIA4, GIPR, PLCG2, CD7, FGF23, SKAP1, CKLF, VASP, CAV3, CXCR5, STX1B, PDCD1, MS4A1, CRTAM, ZAP70, VCAM1, IRF8, LTA, TLR7, PRKCB, TIGIT, ADORA2A, SOCS1, IL1B, SLC1A3, PRAM1, IRF1, CORO1A, IL1A, IL2, MAFA, C3, DOK1, LTB, SLC12A3, HNF1A, CHRNA1, CCL11, AGAP2, CCL4, PTK2B, NFKBID, TCF7, NEU2, CD28, IRF4, AIF1, GATA3, KNG1, CXCR2, CPT1B, CD8A, CD27

Column: 12974_2020_1953_MOESM6_ESM.xlsx-Cluster_4_BiNGO-Unnamed_44
Genes (66): CCL11, OBSCN, CD7, PPP1R3C, IL1A, UNC13D, PIK3AP1, IL2, CD226, KLRK1, CFB, TLR9, CD28, GATA3, PTPRC, UBD, NFKB1, TNK1, CCL2, CD8B, PRAM1, GZMA, NEU2, ZMYND15, CNR2, TNNT3, CD27, ARX, PLCG2, CORO1A, ADORA2A, TRPM2, FAS, LCK, MYOD1, HEMGN, CEBPB, IDO1, KNG1, PSME2, NFATC2, GFRA3, IRF1, IL12RB2, IRF8, CAV3, MYBPH, IL1B, HCLS1, NOD2, ANK1, NLRC3, BCL2A1, TPM2, ATP1B4, MYF5, PSEN2, POU2F2, LCP1, TNNI2, MYF6, SKAP1, ZAP70, C2, DNASE1L3, CSF2RB

Column: 12974_2020_1953_MOESM6_ESM.xlsx-Cluster_4_BiNGO-Unnamed_45
Genes (74): HCLS1, IRF6, CD28, CFB, IRF8, HRC, TNNT3, SCIN, PTK2B, CEBPB, IL2RB, PTPRC, PLCG2, FAS, SKAP1, CD74, CCL11, STYK1, SOD2, KNG1, LTA, FGF23, DAPP1, RASA4, TLR7, NOD1, ASB14, NOD2, NLRP3, IFNG, XCL1, FCGR1A, IL2RA, LEF1, IDO1, TRPM2, PSEN2, LTB, MS4A1, TNFRSF14, POU2F2, AGAP2, CCL5, IL2, ADORA2A, RUNX3, MYOD1, BIN1, UBD, EVI2B, GIPR, CNKSR1, IRF1, LIME1, TRDN, CD40LG, ACSL6, CNR2, IL1B, SASH3, TREML2, PRAM1, NFKB2, TLR9, SOCS1, ARX, STK4, SIGIRR, SLC4A11, PTPN6, C3, CD164L2, HNF1A, NUAK2

Column: 12974_2020_1953_MOESM6_ESM.xlsx-Cluster_4_BiNGO-Unnamed_46
Genes (68): PLD4, IDO1, AP3B2, RTP3, ATP1B4, LCK, PLCG2, NUAK2, MYO1G, IFNG, TLR9, SAMHD1, TRPM2, CLCNKB, PTPN6, XCL1, STAT4, CNR2, LTB, SLC1A3, STX1B, CACNA1S, ASB11, TMPRSS3, PSME2, CPT1B, NFKBIA, LCN2, VCAM1, FOXP3, MAFA, RAPGEF6, GZMB, TNNT3, LEF1, CASQ1, GIPR, HCLS1, NFKB2, FGF23, ARHGAP15, KLRK1, PSEN2, SLC8A3, NLRP3, FCGR1A, LTA, IL2RB, TNFRSF14, MS4A1, UBD, CORO1A, RFX5, ADORA2A, MYOD1, CD19, IL1B, CCL11, IL12RB2, PTPRC, DOK1, MYL11, NOD1, NFATC2, SASH3, RASA4, CD8B, CXCR2

Column: 12974_2020_1953_MOESM6_ESM.xlsx-Cluster_4_BiNGO-Unnamed_47
Genes (64): SASH3, AIF1, ID2, HAAO, TRPM2, CFB, BLK, HACD1, MYOD1, IDO1, TNFRSF14, IL1B, IL2RA, ARX, NOD2, WNT4, POU2F2, CXCL10, CD8A, CD226, IFNG, TLR7, ZAP70, PTPRC, ARHGAP15, DEF6, NOS2, SCIN, CD19, CCL11, IGFN1, VCAM1, FGF23, PPP1R3C, PSME2, CD28, CCL7, ICOS, PTPN6, SFN, PSEN2, IL2, SOCS1, NFKBIA, XCL1, HNF1A, SLCO5A1, GATA3, SLC1A3, PSMB10, UNC13D, MAFA, MYF6, ARHGEF3, KNG1, SRCIN1, NLRP3, PLCG2, LEF1, NMUR1, NOD1, SKAP1, TLR9, LTB

Column: 12974_2020_1953_MOESM6_ESM.xlsx-Cluster_4_BiNGO-Unnamed_48
Genes (66): TLR9, CCL2, FOXP3, HHATL, RASA4, PLCG2, SOCS1, XCL1, LY6E, FAS, ADORA2A, KNG1, FPR3, ICOS, PSEN2, IL1B, NKX2-2, KLRK1, SLAMF1, UBD, LCK, BIN1, ID2, PTPRC, REG3G, CCL20, NFKB1, CD28, IL10RA, SFN, POU2F2, CD74, C2, TNFRSF14, PSME2, TLR7, CORO1A, MS4A7, MCOLN2, AIF1, GATA3, SIGIRR, NR4A3, STK4, CXCL10, IDO1, NLRC3, FCGR1A, MS4A1, GIPR, CXCL11, GLRX, CEBPB, LTB, RGS14, MYL11, IRF8, TRPM6, LAX1, LAT, MSS51, TIGIT, MYF6, TMEM154, TBXA2R, TRPM2

Column: 12974_2020_1953_MOESM6_ESM.xlsx-Cluster_4_BiNGO-Unnamed_49
Genes (69): AGAP2, STX1B, CD74, TIGIT, GPR55, RASGRP1, ICOS, CD40LG, FGF23, SRCIN1, C3, STK4, TRAF3IP3, RFX5, NOD2, LEF1, LCP1, CD28, PSEN2, MLF1, AIF1, MYF5, ALDOA, WNT4, NEU2, FCGR1A, ASB12, HCLS1, CD247, IDO1, MEFV, CNR2, NFKBIA, UBD, PAK1, SOD2, CD226, CD7, C2, MS4A1, NKX2-2, IRF8, UCP3, VASP, MYF6, IFNG, NFKB1, LCK, RUNX3, KLRK1, CAV3, TLR9, STK17B, ASS1, TNFAIP2, IL12RB2, SFN, ST8SIA4, SKAP1, NR4A3, IL2, PTGES, GPR141, IL1B, PTPRC, SOCS1, SELL, PLCG2, CORO1A

Column: 12974_2020_1953_MOESM6_ESM.xlsx-Cluster_4_BiNGO-Unnamed_50
Genes (64): UBD, SLC8A3, IL1B, MYL3, BAIAP3, SLC1A3, RASA4, SKAP1, XCR1, KNG1, PPP1R3C, OSTN, CCL5, CASQ1, CD5, SRPK3, CD69, CD226, MYF6, IL17A, TLR7, CACNA1S, CXCL10, LAX1, THSD7B, ID2, PSMB8, CORO1A, NOD2, TNK1, GATA3, FGD2, RASGRP1, PSEN2, LTA, SAMHD1, VCAM1, CEBPB, KLRK1, MYH7, C3, TLR9, CXCR2, PARP8, PTPRC, CNR2, MYOD1, ICOS, CD74, TNFAIP3, CPT1B, AIF1, CD28, ASS1, TMEM243, PLCG2, TRPM2, POU2F2, SLCO5A1, ARHGEF3, IL2, LYPD3, IL12RB2, PTK2B

Column: 12974_2020_1953_MOESM6_ESM.xlsx-Cluster_4_BiNGO-Unnamed_51
Genes (63): TNFSF14, LTB, HCLS1, TLR9, CRTAM, TLR7, TMEM156, IL2, LCN2, TNNI2, GZMK, OSTN, CORO1A, TAPBPL, CPNE4, ID2, RAB19, PRAM1, SLCO1A2, PLCG2, CXCR2, VCAM1, MYF5, ST8SIA1, SIGIRR, NFKBIA, TNFSF8, SCIN, KNG1, CCL4, PTK2B, CCL5, IL2RA, AIF1, GATA3, IL17A, NOD1, NFKB1, WNT4, STAT4, PSME2, CD27, KLRK1, BIN1, SKAP1, HCAR2, IL1B, FAS, FGFR4, MS4A1, NLRP3, CCL11, TRPM2, CD74, GIPR, CNR2, IDO1, CD40LG, RAPGEF6, HRC, NOS2, STK4, RUNX3

Column: 12974_2020_1953_MOESM6_ESM.xlsx-Cluster_4_BiNGO-Unnamed_52
Genes (64): LYPD3, CD28, IL2RA, SKAP1, CPT1B, PTK2B, CD226, RFX5, C2, XCL1, CD19, KNG1, ZNFX1, CD27, LEF1, LTA, GATA3, CCDC88C, NKX2-2, IL2, PTPRC, NUAK2, FGF23, IL10RA, ST8SIA1, CACNA1S, PAK1, GIPR, CD7, POU2F2, CCL11, TLR1, ADGRG5, LLGL2, TLR7, ACAP1, TNFRSF14, IL21, TRPM2, VCAM1, CXCR2, SLAMF1, HCLS1, LAT, SH2D1A, RASGRP1, CAV3, RAPGEF6, STK4, CFB, LDB3, PTPN6, FGFR4, CD2, TBXA2R, CD40LG, GZMM, COLQ, MYF5, TNNI2, NFKB2, NOD2, PLCG2, PSMB10

Column: 12974_2020_1953_MOESM6_ESM.xlsx-Cluster_4_BiNGO-Unnamed_53
Genes (60): CD74, VASP, FGF23, CD69, CIITA, RRAD, NMUR1, RGS14, CD226, ST18, CEBPB, HRC, KCNJ11, NFKB1, CORO1A, NFKBIA, IL21, NLRP3, TLR7, CXCR3, C3, IL2, CPNE7, WNT4, PPP1R3C, OSTN, MS4A1, TRPM2, SOD2, MYL3, DHRS7C, NFKB2, ASB16, LY9, IDO1, CCL2, UBD, ACHE, TLR9, PTPRC, MYF6, SCIN, SIGIRR, NFATC2, RASAL3, PTK2B, PLCG2, PSMB9, SH2D1A, AGBL1, CD28, GATA3, CLDN10, SOCS1, CAMK2A, GIPR, CCL5, CRTAM, NR4A3, NOD1

Column: 12974_2020_1953_MOESM6_ESM.xlsx-Cluster_4_BiNGO-Unnamed_54
Genes (57): ASS1, PTPRC, NOS2, TLR7, PTK2B, KLRK1, CCL2, WNT4, TNNT1, FGFR4, IL2RA, SKAP1, CD40LG, FITM1, XIRP1, C2, TRPM2, CD28, SOD2, GIPR, ARHGAP15, KNG1, FAS, RFX5, CACNA1S, ACHE, PSME2, RAPGEF6, MYL11, SFN, AGAP2, PIWIL4, PLCG2, PAK1, RRAD, PLCD4, MT1M, BTG2, ACAP1, SRPK3, CXCL10, TNNI2, IDO1, UBD, TAPBPL, FCGR1A, POU2F2, NKX2-2, NFATC2, AIF1, SCIN, CIITA, RYR1, FGF13, C1QC, LAT, GATA3

Column: 12974_2020_1953_MOESM6_ESM.xlsx-Cluster_4_BiNGO-Unnamed_55
Genes (62): FLT3, TFEC, TNFRSF14, BST2, VCAM1, IL21, MS4A1, CCL7, TLR7, TNNI1, PIWIL4, CD5, PTK2B, TRAT1, RASGRP1, PSME2, NFKBIA, LMOD3, IL17A, CD7, CXCL9, ASS1, CFB, MYF5, CXCL10, NEXN, CXCR2, MTMR7, MAFA, SOD2, LEF1, TREML2, PSMB10, LAT, PTPN6, XIRP1, POU2AF1, VASP, CD40LG, MYL11, FCGR1A, REG3G, CD19, SLAIN1, PSEN2, CCL2, MYF6, FGF23, HHATL, ICOS, PPP1R3C, NEU2, CCL11, SOCS1, IKZF1, SH2D2A, LCN2, SLC19A1, ACHE, BTG2, GIPR, PLCG2

Column: 12974_2020_1953_MOESM6_ESM.xlsx-Cluster_4_BiNGO-Unnamed_56
Genes (57): GATA3, HMGB2, KLRK1, CACNA1S, CD74, S1PR5, RGS14, NT5C1A, TXK, CXCL10, IKZF3, POU2F2, PLEK, SRPK3, LY9, RAPGEF6, CD5, PLCG2, PTPRC, NMUR1, RFX5, KNG1, TRIM72, XCR1, IL2RA, CD226, FGF23, MAFA, C1QC, LAT, NFKB2, ADGRE1, C3, SKAP1, AGAP2, XIRP1, TNNT3, IL12RB2, NFE2, CRTAM, NOD1, ID2, SLAMF1, BTG2, TRPM2, WNT4, ACHE, IL17A, CCL2, RAB20, NOD2, CCL5, IDO1, NLRP3, FASLG, IL2RB, FAS

Column: 12974_2020_1953_MOESM6_ESM.xlsx-Cluster_4_BiNGO-Unnamed_57
Genes (53): NFKB2, CCL20, SH2D1A, MS4A1, IL2RA, CAV3, PSEN2, CD7, ARX, CFB, AGAP2, PLEK, ID2, NFKB1, CCL4, SKAP1, AIF1, VCAM1, NLRP3, ITGAL, NR4A3, MT2A, KLRK1, WNT4, NLRC3, ISG20, CYRIA, CD40, CCL2, FGD2, LLGL2, IL2, LCN2, GIPR, MYF5, PTPRC, NFATC2, CSRNP1, CORO1A, CD28, IL2RB, FASLG, FGF23, ASB10, SAMHD1, CD74, PTK2B, CD2, FCGR1A, PSME2, CCDC134, SFN, POU2F2

Column: 12974_2020_1953_MOESM6_ESM.xlsx-Cluster_4_BiNGO-Unnamed_58
Genes (57): TNFSF14, FGF23, RRAD, NOD1, IDO1, NFATC2, HSPB6, BID, PSMB10, IL2, CD27, RASGEF1B, ARX, E2F2, TNK1, FCGR1A, SAMSN1, MAFA, PYGM, GPR55, WNT4, TNNI2, CX3CL1, FLT3, CD7, CHRNA1, NOD2, TLR9, MEFV, CD28, VCAM1, AGAP2, SFN, SCIN, MYF6, SKAP1, CSF3R, TBXA2R, IL12RB2, NLRC3, POU2F2, ISG20, NFKBIA, CFB, MYL11, NFKB1, PTK2B, RNF213, AGL, CD3E, RINL, PAK1, FASLG, AIF1, PTPRC, ID2, TCAF2

Column: 12974_2020_1953_MOESM6_ESM.xlsx-Cluster_4_BiNGO-Unnamed_59
Genes (56): PTPN6, PSEN2, FAS, WNT4, SLCO1A2, NFKB1, HJV, TNFRSF13C, NFKBIA, RASAL3, SOD2, PLEK, CXCR3, SASH3, NFKB2, CD40LG, BID, CASP8, AGAP2, FCGR1A, ICOS, TNFRSF14, VASP, NOD2, GIPR, CRTAM, CD3D, IL18BP, IL2, IL21, PRAM1, RRAD, NKX2-2, ANKRD23, XCR1, CSF2, CXCL10, TLR7, IDO1, CCL2, CD3E, GATA3, KLRK1, SH2D1A, UNC119, NOS2, SOCS1, LAT, CD28, CD27, UBD, DHX58, POU2F2, MAFA, KNG1, ARHGAP15

Column: 12974_2020_1953_MOESM6_ESM.xlsx-Cluster_4_BiNGO-Unnamed_60
Genes (54): SH2D1A, PSMB10, VASP, SOD2, LLGL2, IL10RA, FAS, SH2D2A, MTMR7, ARHGAP4, NFKB1, MB, NLRP3, TREML2, NFKBIZ, PSEN2, PTK2B, HMGB2, SFN, CAV3, MYL11, PTPN6, BCL2L14, GIPR, TIFA, OSTN, PLCG2, TRIM72, IL2, CXCL10, TNFSF8, LAT, FCGR3A, CD28, PDCD1, VWA2, FCGR1A, RASAL3, NFKBIA, ACHE, CD3D, ARX, CD74, POU2F2, C2, UBD, NEU2, FGF23, PTPRC, STK4, SLC1A3, VCAM1, PSMB8, CD7

Column: 12974_2020_1953_MOESM6_ESM.xlsx-Cluster_4_BiNGO-Unnamed_61
Genes (52): KNG1, LCN2, NR4A3, KYNU, XKRX, PTPN6, HNF4A, KCNJ11, TNNI2, NOS2, PTK2B, VCAM1, NFKB1, CCL2, PTPRC, BCL2L14, ARHGAP4, MYOZ3, SFN, DGKA, SRPK3, LAT, IL21, IL2, JPH2, MYF6, CXCR2, SOD2, CIITA, CAV3, RRAD, GATA3, VGLL2, PTPN7, NAPSA, NFKBIA, ARHGAP15, TRPM2, CXCL10, ST18, C3, PSMB8, RND1, AGAP2, IL2RB, NOD1, FCGR1A, CD74, TXK, CSRNP1, FASLG, ASS1

Column: 12974_2020_1953_MOESM6_ESM.xlsx-Cluster_4_BiNGO-Unnamed_62
Genes (53): NFKB1, IRX3, ID2, CSRP3, ASS1, KYNU, CRACR2A, TRAT1, TNFRSF14, PLCG2, CD28, KLRK1, CD247, NFATC2, IL27, MYL11, CD3E, NOD1, CD40, CRTAM, PAK1, CCL7, ST8SIA1, NOD2, ARX, FAS, IL2, AGAP2, RASGRP1, LAT, ARHGAP15, CD7, RND1, CCR7, OSTN, PTK2B, FGF23, LCN2, PSEN2, SOD2, COLQ, PTPRC, AGL, ALDOA, ST18, VCAM1, CD74, GPR55, GIPR, ITGA2B, CD40LG, BTG2, FYB1

Column: 12974_2020_1953_MOESM6_ESM.xlsx-Cluster_4_BiNGO-Unnamed_63
Genes (51): HMGB2, CNR2, RASAL3, NLRP3, CD7, ICOS, NUAK2, GPR15, SOCS1, SH2D2A, IL2, NR4A3, COLQ, PLEK, RNF213, DNASE1L3, NFKBIA, CSRP3, CRTAM, PTK2B, CASP1, MYOZ1, TNFRSF13C, CXCL10, CCL5, KNG1, BTG2, NLRC3, NFKB2, SOD2, MYF6, FGFR4, GPR55, MB, SLC4A11, CAV3, RALGDS, FAS, GATA3, CD28, AOAH, FGF23, PIK3AP1, CASP8, JPH1, AGL, LBX1, SLCO1A2, AGAP2, CCR5, F10

Column: 12974_2020_1953_MOESM6_ESM.xlsx-Cluster_4_BiNGO-Unnamed_64
Genes (50): RAB20, SFN, SOD2, KLRK1, CD38, HMGB2, NOD2, CXCR2, CCL20, NFKB1, ARHGAP15, PSMB9, MB, GATA3, IL27, PYGM, CX3CL1, ID2, MYOZ2, RNF19B, FCGR1A, LBX1, MOV10, FAS, CD28, HS3ST3B1, RASAL3, LRBA, MAFA, MYF5, CASP8, HNF4A, FGD2, PTPRC, UBD, MYL11, TXK, FGF23, CD74, SH2D1A, CD3D, IL10, NFKB2, ST8SIA4, HSPB6, IL17A, POU2F2, NFKBIA, NR4A3, GZMB

Column: 12974_2020_1953_MOESM6_ESM.xlsx-Cluster_4_BiNGO-Unnamed_65
Genes (52): MYF6, MOV10, IL2, TNFRSF13C, C2, ACTC1, IL15RA, ARX, CFAP70, MYF5, CCR5, SOCS1, CD3E, STK4, FABP7, RASGRP1, CCL4, HSPB8, IL10RA, ISG20, CXCL10, CX3CL1, ARHGAP4, HNF4A, ACHE, FGF23, OCSTAMP, PAK1, RALGDS, SH3BP1, VWA7, MB, SOD2, AQP12A, PTPN22, VCAM1, PKIB, PLCG2, CD40LG, CAV3, LAT, SLCO1A2, KNG1, SAMHD1, NFATC2, RAC2, NFKB1, NFKB2, LBX1, NFKBIA, CD27, POU2F2

Column: 12974_2020_1953_MOESM6_ESM.xlsx-Cluster_4_BiNGO-Unnamed_66
Genes (46): CXCR2, BEST3, MYL11, IL2RA, CCR4, SPN, LCN2, ARHGAP15, PLEK, MYMK, PTPRC, CASP1, CX3CL1, IL2, NFKBIA, AGAP2, HNF4A, PRAM1, TRIM72, KNG1, TBXA2R, GYS1, SFN, CD28, CD38, CAV3, TNFRSF13C, SOCS1, NLRP3, NR4A3, SOD2, MYO1G, PTGER4, NFKB1, OSTN, F10, PTK2B, PTPN6, CD74, KLRK1, CD3E, CXCL10, SLC8A3, C3, IL17A, PSMB8

Column: 12974_2020_1953_MOESM6_ESM.xlsx-Cluster_4_BiNGO-Unnamed_67
Genes (49): SOCS1, TNFSF14, CXCL10, RABGAP1L, CX3CL1, SERPINB9, NLRP3, GATA3, KNG1, IL2, MYF6, CD7, NFKB1, ID2, CD247, ASS1, MYOG, FGFR4, MYF5, PTPRC, CD40LG, CLCN1, CXCL11, NEU2, NR4A3, MAFA, CALHM6, CSRP3, ICOS, CSRNP1, CD3E, MOV10, ARHGAP4, HSPB7, ST8SIA1, IL18BP, FGD2, CKLF, SPEG, UBD, NFKBIA, TNFRSF14, ARAP2, TRAT1, CXCR3, CASP1, CCL2, SERTM1, JAK3

Column: 12974_2020_1953_MOESM6_ESM.xlsx-Cluster_4_BiNGO-Unnamed_68
Genes (44): XCR1, BTG2, PTPRC, C2, PKIB, PAK1, PTPN6, SFN, ARHGAP4, GPR55, PLCG2, NR4A3, IL10, POU2F2, CRTAM, NFKBIA, MYF5, CD28, TMEM52B, TIFA, MYF6, FGF23, INSL3, CTLA4, OSTN, CD69, IL2, BSPRY, SLCO1A2, HMGB2, NOS2, NLRP3, CD40LG, PTK2B, HNF4A, ID2, CXCL10, CASP8, RALGDS, IL2RA, RND1, SPEG, PGM1, TRPM2

Column: 12974_2020_1953_MOESM6_ESM.xlsx-Cluster_4_BiNGO-Unnamed_69
Genes (45): CD38, PTPRC, CD7, ACHE, LCN2, HNF4A, CASP1, HAAO, RAC2, IL2, AVPR2, SOCS1, CCDC88C, STAC3, NR4A3, C1QC, MB, MYMX, NKX2-2, CD27, FASLG, NLRP3, TNFSF14, ID2, THSD7B, NFATC2, CCR4, NMUR1, FCGR1A, SRGN, CD5, CD40LG, KLRK1, FGFR4, RAB44, ISG20, PSMB9, PSMB8, FLT3, C3, PTPN6, CXCR2, FGF23, FYB1, INSL3

Column: 12974_2020_1953_MOESM6_ESM.xlsx-Cluster_4_BiNGO-Unnamed_70
Genes (48): IL2RB, CD5, CD74, TRIM72, PTPRO, CPNE4, CCDC88B, PAK1, CNR2, RALGDS, PODNL1, AMPD1, CTLA4, TNFRSF14, NFKB1, RAC2, CCR4, PYGM, CD40LG, ID2, TMEM233, IL2RA, CAV3, TREML2, INSL3, ANKRD1, GPR15, MYF6, STAT4, FAS, CD247, MYOG, NFE2, CCR9, OSTN, HHATL, RAB20, BST2, TNNC1, JAK3, NEU2, PRXL2B, LCN2, CD7, MYF5, ACOD1, NUAK2, MAFA

Column: 12974_2020_1953_MOESM6_ESM.xlsx-Cluster_4_BiNGO-Unnamed_71
Genes (45): CD69, ARPP21, FGF23, CD38, CSRNP1, WNT4, HRC, SH3BP1, KCNJ11, IL1A, WAS, UBD, CD7, NFE2, TRPM2, CCL2, SLCO1A2, POU2F2, CTLA4, MYF6, SLC51A, ID2, AVPR2, XAF1, CD19, MYOG, IL2, KLRK1, IL10, NFKBIA, SERPINB9, STK17B, PTPRC, XCR1, IL15, FAS, CD5, PLEK, IL21, CD28, LSP1, VCAM1, IL2RA, CAV3, TREML2

Column: 12974_2020_1953_MOESM6_ESM.xlsx-Cluster_4_BiNGO-Unnamed_72
Genes (47): PTPN6, GPR55, CD74, FAS, ST8SIA4, CD7, CCR8, ACHE, EN2, CXCR5, CCR5, ID2, STK17B, CAV3, MYF6, C1QC, TBXA2R, CYSLTR2, IL2RA, SOCS1, CIITA, TNFSF14, CPNE7, PTPRC, IL15, PSMB9, HSPB3, CD38, TRDN, TNFSF8, ZAP70, CD5, HMGB2, LCN2, MYF5, NKX2-2, IL10, CCL2, PIWIL4, PTK2B, NOS2, NFKB1, IL2RB, KLRK1, NABP1, FGG, CD28

Column: 12974_2020_1953_MOESM6_ESM.xlsx-Cluster_4_BiNGO-Unnamed_73
Genes (46): STK17B, EN2, ST8SIA1, OSTN, LYZL1, CD69, VSX1, DRC5, PLCG2, FASLG, SRGN, PIWIL4, CCR7, INSL3, CCR3, CD27, CD28, LRBA, LAT, BTG2, TRAT1, CD7, HRC, RHOH, GRAP2, HHATL, PTK2B, CXCR3, JAK3, IL2, NUAK2, F7, TRDN, CX3CL1, NR4A3, IL2RB, CNR2, MT1M, IL1B, RALGDS, CCL20, CAV3, NFATC2, MYF6, TRIM72, SOD2

Column: 12974_2020_1953_MOESM6_ESM.xlsx-Cluster_4_BiNGO-Unnamed_74
Genes (45): F10, SFN, SPN, GPR18, WARS1, GFRA3, CCR4, CCR5, FLT3, MAFA, CCL5, FAS, CD28, NFE2, SH2D1A, CD19, F7, CD7, MYF6, IL10, IL21, MYF5, PTCRA, CLNK, IL2RB, CD3E, FGF23, PLPP7, CRTAM, PRF1, CFAP70, RHOH, NR5A1, IL1A, PSMB8, TNFAIP8, LAT, CSRNP1, TIFA, PTPN6, OSTN, CD74, NFKBIA, NFATC2, MXD1

Column: 12974_2020_1953_MOESM6_ESM.xlsx-Cluster_4_BiNGO-Unnamed_75
Genes (46): IL10, TLR9, POU2F2, PTPRO, PHYHD1, ZAP70, CXCR6, F7, HAVCR1, NFKB1, CD28, TRDN, IL21, HSH2D, FGF13, PTPRC, JPH1, CXCR2, CIITA, CD19, FAS, IRGM, IKZF1, IL17A, CD27, RALGDS, PTPN6, BST2, ICOS, TRAT1, CAV3, BTG2, TNFSF14, GFRA3, CD7, FGFR4, RAB19, ST18, FCGR3A, IL15, ACTA1, CCR3, SRGN, ST8SIA4, IL2, SLPI

Column: 12974_2020_1953_MOESM6_ESM.xlsx-Cluster_4_BiNGO-Unnamed_76
Genes (45): NOS2, CASP8, NFKBIA, CD247, MYF6, TRDN, PTPN6, BST2, C1QC, NR5A1, NFATC2, LTA, ADORA2A, TNNC1, ARHGAP9, MYF5, MACROD1, RALGDS, CSRNP1, WARS1, FAS, NMUR1, CD27, ICAM5, STAT4, PLEK, CD40, GPR55, CD40LG, FLT3, ZMYND15, NFKB1, PLCG2, CST7, IL1A, OSTN, SRGN, ASS1, IL2, CD28, WNT4, MYOG, RNASE13, CD3D, CCR4

Column: 12974_2020_1953_MOESM6_ESM.xlsx-Cluster_4_BiNGO-Unnamed_77
Genes (37): CCR3, ACHE, PTPN6, NR5A1, CIITA, PTPRO, AIM2, FGFR4, HMGB2, FAS, IL2, TNK1, COLQ, CXCL9, ACTA1, AVPR2, SFN, TNFAIP8, MB, IL15, IL17A, NKX2-2, CD27, MYL11, CD74, CCL2, IL10, CXCL10, CD69, IL21, CX3CL1, MAFA, AIF1, IKZF2, NR4A3, IFNG, ASB5

Column: 12974_2020_1953_MOESM6_ESM.xlsx-Cluster_4_BiNGO-Unnamed_78
Genes (43): MYH3, ACTA1, FGF13, ICOS, IL1B, ACHE, POU2F2, GSAP, PSMB9, ADORA2A, CXCL10, PLEK, CAV3, NFE2, LRRC34, FAS, IL13RA2, IKZF3, MYOG, LCK, FLT3, C1QC, ID2, ST18, NT5C, EN2, TNNC1, NFKB1, PTPRC, ZAP70, PTPN6, PIWIL4, IRF8, ARHGAP4, BST2, FASLG, CD164L2, HNF4A, MYF5, CCDC88B, USP44, IL15, PTK2B

Column: 12974_2020_1953_MOESM6_ESM.xlsx-Cluster_4_BiNGO-Unnamed_79
Genes (39): PLAAT1, ZAP70, NFKBIA, GPR25, XCL1, F10, ASB2, CD40, LTA, NR4A3, RTP3, PTPRC, TRIM72, CD3E, EN2, RHOH, PTPN22, IL10, FCGR1A, NFKB1, PTPN6, KYNU, IL2RB, MYMK, IL1B, PKIB, LZTS1, ADORA2A, CD40LG, RABGAP1L, RND1, HMGB2, PLEK, RALGDS, TBC1D4, NFKB2, IFNG, ICAM1, TCEAL7

Column: 12974_2020_1953_MOESM6_ESM.xlsx-Cluster_4_BiNGO-Unnamed_80
Genes (36): NR5A1, PPP1R1C, MYMX, CASP4, ID2, IFNG, AVPR2, PKIB, NFKB2, CD40LG, MAP4K1, GYS1, PLCD4, TLR9, TCEAL5, ADORA2A, HCLS1, SERPINB9, BTG2, XCR1, LCK, JPH1, CD7, IL2, CD74, RBM20, CX3CL1, IL12RB2, IL27RA, TLR7, NKX2-2, CSRNP1, PTPRC, KCNJ11, CCDC88B, FASLG

Column: 12974_2020_1953_MOESM6_ESM.xlsx-Cluster_4_BiNGO-Unnamed_81
Genes (34): LTA, CASQ1, C4B, MLF1, CD74, F7, LCN2, ST18, TNFRSF13C, NFKBIA, CASZ1, IFNG, CXCR3, CASP1, ARHGAP4, LCP1, FCGR3A, RBM24, CD3D, CD3E, NOS2, CD7, TNFSF14, LRRC39, ID2, LAT, HMGB2, LCK, IL2RA, NFE2, PIWIL4, PTPRC, MS4A7, IL1B

Column: 12974_2020_1953_MOESM6_ESM.xlsx-Cluster_4_BiNGO-Unnamed_82
Genes (36): CXCR2, CX3CL1, ST8SIA1, RABGAP1L, ACTA1, ALDOA, IRF1, TNNT3, CSRP3, STOML3, ID2, LCK, JPH1, BTG2, RND1, LTB, IL27, IL1A, ITGAL, KCNC4, CRTAM, CXCL10, TOR3A, CD28, PLEK, CD38, PTPN6, PKIB, CD27, C4A, IL15, CCDC88C, TLR7, TRAT1, PRXL2B, NOS2

Column: 12974_2020_1953_MOESM6_ESM.xlsx-Cluster_4_BiNGO-Unnamed_83
Genes (34): TNK1, TNNC1, TBKBP1, XCR1, RNF43, CD7, PTPN6, TLR9, TNFAIP2, MYOD1, ARHGAP4, TMEM52, FLT3, NFKB2, CASP8, CD3D, GPR55, TNFRSF13C, IL1B, TLDC2, CD3E, ITGB6, HNF4A, MYF6, IGSF6, MT2A, PTPRC, PRKAA2, SH2D1A, MS4A1, ZAP70, IRF1, CD28, ADORA2A

Column: 12974_2020_1953_MOESM6_ESM.xlsx-Cluster_4_BiNGO-Unnamed_84
Genes (35): SASH3, NR4A3, CD69, CCL11, NFATC2, HCLS1, IRF8, NFKBIA, MYOD1, CD3D, ANKRD1, CX3CL1, TNFSF14, RCSD1, IL17A, SELPLG, CCR5, CD27, MB, MAFA, ARHGEF3, IFNG, SPN, ATP2A3, PTPN6, IL2, CLEC12A, LCK, PTPRO, PGAM2, RINL, EBI3, ARHGAP30, ADORA2A, RND1

Column: 12974_2020_1953_MOESM6_ESM.xlsx-Cluster_4_BiNGO-Unnamed_85
Genes (36): IRF8, LEF1, CCR4, TLR9, HNF4A, MYF5, ARHGAP4, SH3BGR, GYS1, HCLS1, PLEK, MVP, BST2, IFNG, NFKB1, CTLA4, ST18, MAMSTR, INSL3, HMGB2, IL1B, MOV10, ID2, JPH1, CX3CL1, PPP1R1C, TWF2, GPR18, WAS, VSX1, NMUR1, IL18R1, RASSF5, XCL1, FGFR4, ST8SIA1

Column: 12974_2020_1953_MOESM6_ESM.xlsx-Cluster_4_BiNGO-Unnamed_86
Genes (32): AMPD1, IL18BP, HMGB2, DHX58, PRKAG3, JPH2, NOD2, MYF5, EVL, LAIR1, COLQ, NFKBIA, TPM2, PKIB, TLR7, CCR4, CCR3, ARHGAP9, IRF4, HCLS1, IRF1, ANKRD1, TNFAIP3, RND1, LAT, PERM1, CD38, CCDC88C, SH2D1A, TLR9, STK17B, BST2

Column: 12974_2020_1953_MOESM6_ESM.xlsx-Cluster_4_BiNGO-Unnamed_87
Genes (32): IL10, CD28, FCGR3A, LTA, NOD2, IL21, GYS1, SAMHD1, TAP2, TLR7, CCR4, LCK, FASLG, CAMK4, TNFSF10, INSL3, NFATC2, PTPRC, ALDOA, SPN, CXCL10, ABCB11, IL17A, IRF6, MYL11, EVL, NFKB2, DENND1C, LRRC30, MYOD1, STRIP2, MYOG

Column: 12974_2020_1953_MOESM6_ESM.xlsx-Cluster_4_BiNGO-Unnamed_88
Genes (31): TRIM54, ACHE, MYF6, FCGR3A, LRP8, TAP1, NR4A3, PRAM1, IL2RB, MAP4K1, CCDC88B, PTPRC, IL12B, MYOG, IL10, PTCRA, PCTP, CSRP3, IL2RG, DENND1B, STAC3, IL9R, CD3E, TNNT1, SERPINB9, C1QC, ST18, MYPN, CD5, IRF6, TNNT3

Column: 12974_2020_1953_MOESM6_ESM.xlsx-Cluster_4_BiNGO-Unnamed_89
Genes (30): MOV10, BST2, TRIM54, CD40LG, SRGN, SAMHD1, MYH7, LTA, LILRB3, CD7, CNR2, AIF1, DTX3L, ARHGAP4, CSRNP1, RAB19, VSX1, LDB3, CCL11, JPH1, IL1B, CASP8, NFKBIA, BIRC3, ID2, LRRC34, HEMGN, TRAFD1, CSRP3, IL10

Column: 12974_2020_1953_MOESM6_ESM.xlsx-Cluster_4_BiNGO-Unnamed_90
Genes (31): BATF2, IRF1, IL18BP, MYL11, IL15, CD3D, PKIB, FABP7, CCDC88C, MB, PAK1, CCL7, IRF8, TOGARAM2, FAS, SRGN, MYF5, KIF21B, CD27, CCL5, GPR25, CIITA, CEBPB, CD40, SASH3, FITM1, CASP8, HEMGN, CMYA5, CXCL10, WARS1

Column: 12974_2020_1953_MOESM6_ESM.xlsx-Cluster_4_BiNGO-Unnamed_91
Genes (30): CCL11, IL2RA, BTG2, PTPN6, RND1, FGG, IL21, INSL3, PTPRC, PPP1R1C, SLAMF8, CCL5, KYNU, CNR2, NMUR1, CCDC88B, LCN2, MB, CCL2, MYOD1, BATF3, SATB1, HCLS1, IL15, JPH2, LBX1, BCL2A1, CEBPB, CD40, CX3CL1

Column: 12974_2020_1953_MOESM6_ESM.xlsx-Cluster_4_BiNGO-Unnamed_92
Genes (36): ID2, TRIM21, FCGR1A, LCP1, FGF13, F7, HNF4A, CD3G, TIFAB, LRRC39, SYPL2, ARHGAP4, SATB1, SLAMF7, TAPBP, TNNC1, CASP1, ARHGAP30, CD28, LEF1, CCR4, GBP2, ADGRE1, UCP3, NFAM1, PLEK, USP44, CCL4, CSRNP1, RGS14, CD7, BCL2A1, MOV10, AIF1, TNNT3, GRHL1

Column: 12974_2020_1953_MOESM6_ESM.xlsx-Cluster_4_BiNGO-Unnamed_93
Genes (31): PPP1R1C, PKIB, ACOXL, PAK1, CCL2, IL27, CCDC88C, IL18R1, IL1A, CASP1, TMPRSS3, SATB1, CCL5, CCR7, CIITA, MYF6, CTLA4, RND1, USP44, CD28, FGD2, MYOG, FGR, TP63, TIGIT, HMGB2, TLR9, COLQ, LEF1, AVPR2, IRF6

Column: 12974_2020_1953_MOESM6_ESM.xlsx-Cluster_4_BiNGO-Unnamed_94
Genes (34): F7, GYS1, TMEM52, RHOH, XIRP1, TNFRSF13C, CCL1, STAT4, PIWIL4, CACNB1, PAK1, PPP1R1C, AVPR2, CCR5, EN2, SPEG, HAAO, CXCR2, BATF, STK17B, IL1B, HRC, LEF1, LTA, FASLG, HERC6, CD27, VSX1, LAT, RASGEF1B, GBP4, IL12RB2, IL10, CASQ1
